Gene lists read by software from the paper's tables and supplementary files (Rummagene). Names were converted to human gene symbols, whatever the organism studied; row order is not kept.

Genes (13): ACTB, B2M, BCL2, BMI1, CCND1, CCND2, CCND3, FGFR3, GAPDH, MYC, SDC1, SPARC, XBP1
Column: fonc-12-1009993.nxml--Gene
Caption: Applied Biosystems™ QuantStudio™ 7 Flex Real-Time PCR System using TaqMan Gene Expression assays ( **Table 1**)  TaqMan primers and probes used for qPCR performed in this study18SACTBBCL2BMI1CCND1CCND2CCND3FGFR3GAPDHIRF4 (MUM1)MYCPRDM1 (Blimp-1)SDC1SPARCWHSC1/NSD2(MMSET)XBP1B2M

Paper: PMC9807864
